Paper: PMC9074288 (part 1 of 2)
Gene lists read by software from the paper's tables and supplementary files (Rummagene). Names were converted to human gene symbols, whatever the organism studied; row order is not kept.

Column: 13073_2022_1048_MOESM7_ESM.xlsx-HC_AC_vs_NC-Symbol
Caption: drugs targeting DEGs in any cell type at any time point was 231 (range: 1–6**7**)  Additional file 7 Results from the differential expression analysis of key genes in scRNAseq SAR data, between allergen- vs diluent-stimulated cells in patients and controls, respectively, and between allergen-stimulated cells in patients vs controls. Only statistically significant changes are presented (P- value < 0.05)
Genes (7): IFNG, IFNGR1, IL13, IL13RA1, IL4, IL4I1, IL4R

Column: 13073_2022_1048_MOESM7_ESM.xlsx-HA_AC_vs_NC-Symbol
Genes (11): IFNGR1, IFNGR2, IL13, IL13RA1, IL4, IL4R, IL5, IL5RA, PDGFA, PDGFC, PDGFRA

Column: 13073_2022_1048_MOESM17_ESM.xlsx-UC_Lesion-Gene_symbol
Caption: and metabolic pathways, some of which were also significant in non-lesional UC (Additional file **17**)  Additional file 17. GWAS enrichment results and results from pathway analysis of those GWAS genes, for lesional and non-lesional DEGs and URs, in AD, UC, and CD
Genes (201): ABCB1, ACTR1A, ADCY3, ADCY7, ADGRL2, AHR, AOC1, ARHGAP9, ASAP2, ATG5, ATXN2, ATXN2L, BACH2, BANK1, BDNF, BLTP1, BRD2, C1orf141, CARD8, CCHCR1, CCL20, CCL21, CCNY, CD226, CD28, CD40, CD6, CDH3, CDKN2A, CFB, CHP1, CIT, CLEC16A, CLEC7A, CMC1, CPEB4, CREM, CTLA4, CX3CL1, CYP26B1, CYTH1, DAP, DENND1B, DUSP16, EBI3, ECM1, ELMO1, ERN1, ETS1, EXOC3, F2, FAAH, FAM177A1, FASTKD3, FCGR2A, FCRL3, FNDC3A, FOXP3, GAL3ST2, GCKR, GNA12, GPR35, GPR65, HDAC7, HLA-DQA1, HNMT, HSPA1L, ICAM1, ICAM4, ICOSLG, IFIH1, IFNG, IFNGR1, IL10, IL10RA, IL17A, IL17REL, IL19, IL1B, IL1R1, IL1RN, IL2, IL23R, IL26, IL27, IL2RA, IL33R, IL6R, IL7R, IRF5, ITGAL, JAK2, JAZF1, KPNA7, KSR1, LRRK2, LSP1, LY96, MAP3K14, MEFV, MLH1, MME, MMP3, MUC4, MYD88, MYH7B, MYO9B, NCF4, NFATC1, NFKBIA, NLRP12, NLRP3, NLRP7, NOD2, NOS2, NR1H2, NR1I2, NR5A2, NXPE1, NXPE2, OSMR, PARK7, PER3, PHTF1, PLAU, PLCG2, PLCL1, PNKD, PPARG, PPP2R3C, PRDM1, PRKCB, PRKCQ, PROCR, PRRC2A, PTGIR, PTGS2, PTPN2, PTPRC, PTPRS, PUS10, PUSL1, RAVER2, RDX, RGS14, RIC8B, RORC, RTF1, RUNX3, SBNO2, SCGN, SELE, SELL, SEMA6D, SERPINE1, SFMBT1, SH2B3, SKAP2, SLC22A4, SLC22A5, SLC23A1, SLC26A3, SLC68A1, SMAD2, SMAD4, SMAD7, SOD2, SP140, SPP1, STAT3, STAT4, STEAP1B, STK11, SUOX, TAGAP, TCF7L2, TCN2, THADA, TLR1, TLR2, TLR4, TLR6, TLR9, TMCO6, TMEM184A, TMEM258, TNF, TNFAIP3, TNFRSF1A, TNFSF15, TPMT, TREM1, TRIM10, TYK2, UBAC2, UBASH3A, UQCR10, XBP1, ZMAT5, ZMIZ1, ZNF831

Column: 13073_2022_1048_MOESM17_ESM.xlsx-UC_Nonlesion-Gene_symbol
Genes (62): ABCB1, ACTA2, ADGRL2, ATXN2L, BLTP1, CCL20, CCL21, CD40, CDH3, CHP1, CREM, CX3CL1, DAG1, DAP, DENND1B, DLG5, ERN1, GAL3ST2, HDAC7, HIPK1, HNMT, IFNGR2, IL1B, IL1RN, IL4R, IL6R, IL7R, ITLN1, KPNA7, KSR1, MUC12, MYD88, NFATC1, NKX2-3, NR1I2, NXPE2, OSMR, PPARG, PPP2R3C, PPP5C, PRRC2A, PTGS2, PUS10, PUSL1, RAVER2, RORC, SEMA6D, SH2B3, SKAP2, SLC22A5, SLC23A1, SLC26A3, SLC39A11, SLC9A8, SUOX, TET2, TMEM184A, TMEM258, TNF, TPMT, UBAC2, XBP1

Column: 13073_2022_1048_MOESM17_ESM.xlsx-CD_Lesion-Gene_symbol
Genes (141): ABCA1, ABCB1, ABCG2, ACE, ACO2, ADGRL2, AHR, ALDH5A1, AOC1, APAF1, ATXN2L, BACH2, BLTP1, BTNL2, CCND3, CCNY, CD14, CD24, CD40, CDC37, CHRNA5, CLEC7A, CNR1, CNR2, CTLA4, CXCL16, CYLD, CYP4F2, DEFB1, DENND1B, DMBT1, ECM1, EPHB4, ERN1, F2, FAAH, FADS1, FAS, FCGR2A, FCRL3, FEN1, FIBP, FOXP3, GPR35, GRK5, ICAM1, IDO1, IFIH1, IFNG, IFNGR2, IL18RAP, IL1R1, IL1RN, IL23R, IL6, IL6R, IRF1, IRF5, ITLN1, JAK2, LEMD2, LITAF, LRP6, LRRK2, LTA, LTBR, LY96, MAGI1, MAP3K14, MAP3K8, MEFV, MME, MORC4, MTRR, MUC4, MUL1, MYO9B, NDFIP1, NFKB1, NLRP11, NOD1, NOD2, NOS2, NR1I2, OSBPL3, OSMR, PARK7, PHTF1, PLA2G4A, PLA2R1, PLAU, PNKD, PRDM1, PSMB10, PSMB9, PTGS2, PTPN2, PUS10, RAVER1, RDX, RNF186, RORC, SBNO2, SETD1A, SKAP2, SLAMF8, SLC11A1, SLC11A2, SLC15A1, SLC22A23, SLC22A4, SLC22A5, SLC23A1, SLC39A8, SLC6A4, SOCS1, SOD2, SPP1, STAT3, SUMF2, TAP1, TCN2, TCTA, THADA, TLE1, TLR4, TMBIM1, TNFRSF11B, TNFRSF1A, TNFSF15, TRAIP, TRAP1, TREM1, UBE2L3, ULK1, VDR, VWA7, XBP1, YDJC, ZMAT5, ZMIZ1

Column: 13073_2022_1048_MOESM17_ESM.xlsx-CD_Nonlesion-Gene_symbol
Genes (32): AHR, AOC1, CHRNA5, DMBT1, F2, FAAH, FAS, FEN1, IL6R, IRF1, IRF5, ITLN1, JAK2, LTA, MORC4, MST1, MST1R, MUC4, NOS2, PHTF1, PLA2G4A, PNKD, PRDM1, RNF186, SLC11A2, SOD2, TAP1, TCN2, TCTA, TNFSF15, TRAIP, YDJC

Column: 13073_2022_1048_MOESM17_ESM.xlsx-AD_Lesion-Gene_symbol
Genes (30): ANKRD11, CLDN1, ERAP1, FCER1A, FLG, FLG2, GATA3, IL12RB1, IL12RB2, IL33, IL37, IL4R, IL6R, LCE1E, MFN2, MGMT, MRPS21, MTHFR, NAT9, PBX2, PRKAG2, PRKRA, PUS10, RASIP1, RNF111, RTEL1, SMG5, SPINK5, STAT6, ZC3H12D

Column: 13073_2022_1048_MOESM17_ESM.xlsx-AD_Nonlesion-Gene_symbol
Genes (23): ANKRD11, CDK13, CLDN1, CYP27A1, FLG, FLG2, IL18, IL33, IL37, IL4R, LCE1E, MFN2, MGMT, MRPS21, MTHFR, NAT9, NLN, PRKRA, RASIP1, RNF111, SMG5, SPINK5, STAT6

Column: 13073_2022_1048_MOESM12_ESM.xlsx-Nonlesional_drug-Symbol
Caption: were differentially expressed or predicted UR (Additional file 3: Fig. S4 and Additional file **12**)  Additional file 12. Results for bulk data (AD) including DEGs, pathway enrichment analysis, drug target results, and URs in lesional and non-lesional samples compared to healthy control
Genes (264): ABCA1, ABCC1, ACAA1, ACVR2A, ADA, ADK, AGTR1, AHCY, AKT2, ALAD, ANPEP, APEX1, APP, ARAF, ATM, ATP1A1, ATP6V1A, ATP6V1B2, ATR, AURKA, AURKB, BACE1, BCHE, BCL2L12, BCL2L2, BGLAP, BRAF, BRD3, C1S, CA12, CACNB2, CASP1, CASP9, CAT, CD40, CD44, CDH3, CDK10, CDK3, CDK7, CDK8, CEACAM6, CHRNB2, COL16A1, COL17A1, COL1A2, COL27A1, COL5A3, COL7A1, COL8A2, COMT, CRBN, CREBBP, CTSK, CXCR4, DCK, DCTD, DHPS, DNMT1, DOT1L, DPP4, DUT, EFNA4, EGFL7, EGFR, EGLN2, EGLN3, EIF5A, ELP5, EP300, ESR1, F2R, F3, F5, FAS, FCGR2A, FCGR2C, FER, FGFR2, FGR, FLT1, FN1, FNDC1, FNTA, FYN, GANC, GART, GPER1, GRIA2, GSK3B, GSS, HDAC11, HDAC2, HDAC6, HMOX1, HMOX2, HPGD, HRAS, HSP90AA1, HSP90AB1, HSP90B1, IDE, IDH2, IFNAR2, IKBKB, IL13RA1, IL1RAP, IL3RA, IL4R, IL7, IMPDH1, INHBA, INSR, JAK1, JAK2, KCNMB4, KCNN4, KEAP1, KHDRBS1, KMT2A, KRAS, KRT2, LAMP1, LEPR, LGR5, LTB4R, LYPD3, M6PR, MALT1, MAP2, MAP2K4, MAP3K11, MAP3K5, MAP4K5, MAPK1, MAPK11, MAPK14, MAPK8, MARCKS, MARK3, MAT2A, MBTPS1, MC1R, MCL1, MEN1, METAP2, MGMT, MIF, MKNK1, MKNK2, MMP14, MMP25, MMP27, MR1, MST1R, MTF1, NAMPT, NECTIN4, NFE2L2, NFKB1, NGFR, NOTCH1, NPR2, NQO2, NR3C1, NRP1, NT5E, OGFR, PAK4, PDE4C, PDE7B, PDE8A, PDGFB, PGF, PIM3, PKM, PLA2G4A, PLA2G6, PML, POLD1, POLE, POLG, PPARD, PPIA, PPP3CA, PPP3R1, PRDX5, PREP, PRKCB, PRKCH, PRKCZ, PRKDC, PSEN1, PSMB10, PTGS1, PTH1R, PTK2, PTPN1, PTPN11, PTPRC, RAF1, RAMP1, RAMP3, RARA, RIPK1, RIPK2, RNMT, RPL3, RPS27, RPS6KA1, RPS6KA2, RPS6KA3, RPS6KA6, RRM1, RXRA, SDC1, SHMT1, SIRT5, SLC12A4, SLC18A2, SLC1A6, SLC39A6, SLC52A2, SLC8A1, SLC9A1, SLITRK6, SMPD1, SOS1, SQLE, SRPK1, STIP1, STK24, STK36, STS, SYNCRIP, TACSTD2, TFPI, THRA, TIPARP, TLR5, TNC, TNFRSF10A, TNFRSF10B, TNFRSF12A, TNFRSF1A, TNFSF10, TNK2, TOP1, TOP1MT, TP53, TPM3, TRAPPC3, TTK, TYK2, TYMP, TYRO3, UCHL5, UGCG, USP14, VEGFC, XIAP, XK, XPO1, YES1

Column: 13073_2022_1048_MOESM12_ESM.xlsx-Lesional_Drug-Symbol
Genes (338): ABAT, ABCA1, ABCC1, ABL2, ACAA1, ACE, ACVR2A, ADA, ADAMTS5, ADH1B, ADRA1A, ADRB1, AGTR1, AKR1B1, AKR1C3, ALAD, ALDH1A1, ALDH2, ALDH5A1, ALOX12, ANPEP, APEX1, APP, AR, ARAF, ATM, ATP1A1, ATP6V1A, ATR, AURKA, AURKB, BACE1, BCHE, BCL2, BCL2L12, BCL2L2, BCR, BDKRB2, BGLAP, BIRC3, BIRC5, BRAF, BST1, C1S, CA12, CA13, CACNA2D1, CACNA2D2, CACNB2, CACNB3, CAPN1, CASP10, CASP9, CAT, CCL2, CCR1, CD2, CD27, CD274, CD28, CD3D, CD40, CD44, CD47, CD52, CDH3, CDK10, CDK6, CENPE, CFB, CHEK1, CHRNB2, COL17A1, COL18A1, COL1A2, COL27A1, COL4A4, COL5A3, COL6A2, COL8A2, COMT, CRBN, CREBBP, CSK, CTSK, CXCR4, DCTD, DDR2, DHPS, DLD, DNMT1, DOT1L, DUT, EBP, EFNB2, EGFR, EGLN2, EIF2AK2, EIF5A, ENG, ENTPD1, EP300, EPAS1, EPHA2, EPHB4, ERBB3, ESR1, EZH2, F2R, F3, FCGR2C, FES, FGFR2, FGR, FLT1, FN1, FNDC1, FNTA, FOSL1, FURIN, FYN, FZD7, GABBR1, GANC, GART, GGPS1, GLA, GMPS, GNRH1, GPC3, GPNMB, GRB2, GSK3B, GSS, GUCY1B1, HAVCR2, HBB, HDAC6, HMGCR, HMOX2, HPGD, HRAS, HRH1, HSP90AA1, HSP90AB1, HSP90B1, HYAL2, IDE, IDH2, IFNAR2, IFNGR2, IGF1R, IL13RA1, IL17RA, IL3RA, IL4R, IL6R, IL7, IL7R, IMPDH1, INSR, ITGB5, JAK1, JAK2, JAK3, KCNMB4, KEAP1, KRAS, KRT2, LAMP1, LCK, LEPR, LGALS3, LGR5, LOXL2, LTB4R, M6PR, MAP2K2, MAP3K1, MAP3K11, MAP3K5, MAP4K5, MAPK1, MAPK11, MARCKS, MARK3, MBTPS1, MC1R, MDM2, MELK, MEN1, MERTK, METAP2, MGMT, MIF, MKNK1, MKNK2, MMP1, MMP12, MMP16, MMP19, MMP2, MMP25, MMP27, MMP28, MMP9, MMUT, MR1, MST1R, MYD88, NAMPT, NECTIN4, NFE2L2, NOD2, NOTCH1, NPR2, NR3C1, NRP1, NT5E, OGFR, P2RY1, P2RY2, PAK4, PARP2, PDE3A, PDE7A, PDE7B, PDE8A, PDGFRA, PDP1, PGF, PGR, PGRMC1, PIK3CA, PIK3CD, PIM3, PKM, PKN3, PMEL, PML, PNP, POLD1, POLE, POLG, PORCN, PPARA, PPARD, PPIA, PPP3CA, PPP3CC, PRDX5, PRIM2, PRKCB, PRKCH, PRKCZ, PSEN1, PSMB10, PSMB8, PSMB9, PTAFR, PTGER3, PTGFR, PTGS1, PTK2, PTPN11, PTPN6, RAMP1, RARA, RIPK2, RNMT, RORC, RPL3, RPS12, RPS27, RPS6KA1, RPS6KA2, RPS6KA3, RPS6KA6, RRM1, RRM2, RXRA, SELE, SEMA4D, SF3B1, SHMT1, SIRT1, SLC12A4, SLC18A2, SLC1A4, SLC1A6, SLC39A6, SLC52A2, SLC8A1, SLC9A1, SLITRK6, SPHK2, SQLE, STAB1, STIP1, STK36, STS, SYNCRIP, TACSTD2, TFPI, TFRC, TGFBR2, THRB, TIPARP, TNC, TNFRSF10A, TNFRSF10B, TNFRSF12A, TNFRSF1A, TNFSF10, TNKS, TOP1, TOP1MT, TOP2A, TP53, TPBG, TPM3, TPMT, TTK, TUBD1, TUBG2, TXNRD1, TYK2, TYMP, TYMS, UBA1, UGCG, USP14, VEGFA, VKORC1L1, VSIR, XIAP, XK, XPO1

Column: 13073_2022_1048_MOESM12_ESM.xlsx-Overlapped_drug-ABCA1
Genes (190): ABCC1, ACAA1, ACVR2A, ADA, AGTR1, ALAD, ANPEP, APEX1, APP, ARAF, ATM, ATP1A1, ATP6V1A, ATR, AURKA, AURKB, BACE1, BCHE, BCL2L12, BCL2L2, BGLAP, BRAF, C1S, CA12, CACNB2, CASP9, CAT, CD40, CD44, CDH3, CDK10, CHRNB2, COL17A1, COL1A2, COL27A1, COL5A3, COL8A2, COMT, CRBN, CREBBP, CTSK, CXCR4, DCTD, DHPS, DNMT1, DOT1L, DUT, EGFR, EGLN2, EIF5A, EP300, ESR1, F2R, F3, FCGR2C, FGFR2, FGR, FLT1, FN1, FNDC1, FNTA, FYN, GANC, GART, GSK3B, GSS, HDAC6, HMOX2, HPGD, HRAS, HSP90AA1, HSP90AB1, HSP90B1, IDE, IDH2, IFNAR2, IL13RA1, IL3RA, IL4R, IL7, IMPDH1, INSR, JAK1, JAK2, KCNMB4, KEAP1, KRAS, KRT2, LAMP1, LEPR, LGR5, LTB4R, M6PR, MAP3K11, MAP3K5, MAP4K5, MAPK1, MAPK11, MARCKS, MARK3, MBTPS1, MC1R, MEN1, METAP2, MGMT, MIF, MKNK1, MKNK2, MMP25, MMP27, MR1, MST1R, NAMPT, NECTIN4, NFE2L2, NOTCH1, NPR2, NR3C1, NRP1, NT5E, OGFR, PAK4, PDE7B, PDE8A, PGF, PIM3, PKM, PML, POLD1, POLE, POLG, PPARD, PPIA, PPP3CA, PRDX5, PRKCB, PRKCH, PRKCZ, PSEN1, PSMB10, PTGS1, PTK2, PTPN11, RAMP1, RARA, RIPK2, RNMT, RPL3, RPS27, RPS6KA1, RPS6KA2, RPS6KA3, RPS6KA6, RRM1, RXRA, SHMT1, SLC12A4, SLC18A2, SLC1A6, SLC39A6, SLC52A2, SLC8A1, SLC9A1, SLITRK6, SQLE, STIP1, STK36, STS, SYNCRIP, TACSTD2, TFPI, TIPARP, TNC, TNFRSF10A, TNFRSF10B, TNFRSF12A, TNFRSF1A, TNFSF10, TOP1, TOP1MT, TP53, TPM3, TTK, TYK2, TYMP, UGCG, USP14, XIAP, XK, XPO1

Column: 13073_2022_1048_MOESM12_ESM.xlsx-Lesional_UR-Upstream_Regulator
Genes (24): AREG, CD40LG, CSF2, CTSG, CXCR1, EPO, ESR1, HGF, IFNA2, IFNG, IFNL1, IL15, IL2, IL33, IL5, KITLG, OSM, PGR, PTGER2, PTGER4, SPP1, TNF, TNFSF10, TNFSF11

Column: 13073_2022_1048_MOESM14_ESM.xlsx-Nonlesional_DEG-ID
Caption: of DEGs that differed greatly between the two states (Additional files 12, 13, and **14**)  Additional file 14. Results for bulk data (CD) including DEGs, pathway enrichment analysis, drug targets results, and URs in lesional and non-lesional samples compared to healthy control
Genes (1136): ABCA2, ABCG1, ABHD12, ABHD14B, ABHD15, ABHD2, ABHD3, ABL2, ACACA, ACACB, ACKR4, ACP6, ACSL4, ACTN1, ACTR6, ACVR1, ADAM9, ADAMTS2, ADAMTS9, ADCYAP1R1, ADGRF1, ADGRF5, ADGRG6, ADIPOR1, ADRA1B, ADTRP, AGFG2, AGT, AGXT2, AHI1, AHR, AIP, AKR1C1, ALDH1L2, ALDOC, ALKBH5, ALPK1, AMN, AMPD3, ANAPC16, ANKFY1, ANKH, ANKRD27, ANKRD29, ANKRD40, ANLN, ANXA3, ANXA5, AOC1, AP1M1, APBA3, APBB1, APOA5, APOL2, APOL3, APOL6, APOM, APP, APPL1, ARAF, ARF6, ARFGEF3, ARFIP1, ARHGAP11A, ARHGAP11B, ARHGAP26, ARHGAP44, ARHGDIG, ARHGEF38, ARHGEF39, ARMC7, ARMC9, ARMCX3, ARPC1A, ARPP19, ARRB2, ASCC3, ASPDH, ASPH, ASPM, ATAD5, ATG4D, ATP10B, ATP11A, ATP13A1, ATP5F1A, ATP5MC1, ATP6V0D2, ATP6V1F, ATP7A, ATP7B, ATP8B1, AURKA, B4GALT3, B4GALT5, BACE2, BAG6, BAIAP2L1, BAZ2B, BBS5, BCL11B, BCL2L1, BICRAL, BIRC6, BIVM-ERCC5, BLCAP, BLOC1S2, BMAL2, BMF, BMP8A, BMP8B, BORA, BORCS6, BRCA1, BRD9, BRPF3, BTBD6, BTF3, BTN3A1, BTN3A3, BUB1, BUB1B, C10orf62, C11orf68, C16orf54, C19orf25, C1GALT1, C1orf105, C1orf210, C2, C20orf96, C2CD2L, C2orf68, C3orf70, C4BPB, C5, C6orf47, C9orf78, CA9, CABIN1, CACHD1, CADPS2, CAMK2D, CAMK2N1, CAPNS1, CARD16, CARD6, CASK, CASP1, CASP10, CASP3, CATSPERB, CBX3, CBX7, CCAR1, CCDC125, CCDC14, CCDC150, CCDC182, CCDC34, CCDC47, CCDC90B, CCDC97, CCL11, CCL28, CCNA2, CCNB1, CCNB2, CCND1, CCND2, CCNE1, CCNF, CCNI2, CCNJ, CD164, CD207, CD209, CD274, CD55, CD7, CD8B, CDC14A, CDC20, CDC25A, CDC25B, CDC25C, CDC42EP4, CDCA2, CDHR1, CDIPT, CDK20, CDKL5, CDKN2A, CDKN3, CDPF1, CEMIP2, CENPE, CENPF, CENPI, CENPO, CENPS-CORT, CENPU, CEP128, CEP152, CEP295, CEP55, CEP70, CEP72, CERS2, CERS5, CES5A, CFAP221, CFB, CFI, CFTR, CHCHD3, CHDH, CHIC1, CHMP1A, CHMP7, CHRAC1, CHRM3, CHRNA5, CHST4, CILP, CIP2A, CIPC, CIT, CKAP2, CKAP2L, CKAP4, CKAP5, CKMT2, CLCN5, CLCN7, CLDN18, CLDN3, CLDN8, CLINT1, CLP1, CLPTM1, CLSPN, CLUH, CMPK1, CMTR2, CNKSR3, CNTFR, CNTN4, CNTNAP3B, COA3, COL15A1, COL6A3, COPB2, COQ2, CPNE2, CPQ, CPTP, CPXM2, CRABP1, CREG1, CRELD2, CRHBP, CRIP1, CRY1, CSNK2B, CSRP1, CST3, CTDSP1, CTDSP2, CTNNA1, CTNNAL1, CTNNBIP1, CTSD, CTSS, CTTN, CUBN, CXCL1, CXCL6, CYB561A3, CYB561D1, CYFIP2, CYP2B6, CYP4F3, DACT2, DAZAP2, DCAF7, DCPS, DDX10, DEFB128, DELE1, DENND2B, DEPDC1, DEPDC1B, DGCR2, DGKD, DGKZ, DHX8, DIAPH3, DLGAP5, DMAC2, DMBT1, DNAJB13, DNAJC12, DNM1, DNM1L, DOK3, DOLPP1, DONSON, DPCD, DPF2, DPP7, DPT, DROSHA, DSN1, DTYMK, DUOX2, DUOXA2, DVL2, DYNC1H1, DYNC1I2, DYNLRB1, DYRK2, E2F3, ECT2, EDA2R, EDN2, EEIG2, EHF, EIF1AD, EIF4EBP1, EIF4ENIF1, EIF4G3, EIPR1, ELAPOR1, ELF4, ELK4, ELL2, ELOF1, ELOVL5, EMC10, EMCN, EML2, EMP2, ENAH, ENC1, ENKUR, EPPK1, ERO1B, ESS2, ETS2, ETV7, EVI5, EXO1, EXOSC10, EZH2, EZR, F2, F8A3, FAAH, FADS6, FAM135A, FAM156B, FAM163A, FAM168B, FAM169A, FAM219A, FAM227B, FAM234B, FAM47E-STBD1, FAM53B, FAP, FAR1, FAS, FBXO16, FBXW10B, FBXW4, FCGR3B, FCRLA, FEN1, FILIP1L, FKBP11, FKBP14, FLRT3, FLT1, FMNL2, FMO1, FMO3, FOCAD, FOXD1, FOXM1, FOXO4, FOXRED1, FRMD1, FSAF1, FTL, FUT3, FZD1, FZD3, FZD7, GABARAP, GAK, GALK2, GALNT14, GALNT3, GALNT8, GATA4, GBP2, GBP4, GBP7, GDPD2, GFUS, GGT7, GH1, GHDC, GINS1, GIP, GIT1, GLYR1, GMDS, GMIP, GNAI2, GNAS, GOLGA7, GOLGB1, GOLM1, GPAA1, GPANK1, GPC4, GPCPD1, GPI, GPNMB, GPR137B, GPR15, GPR15LG, GPR63, GPX4, GRB2, GRIK2, GRN, GRPEL2, GSTA4, GSTCD, GSTP1, GTF3C2, GUCA2A, GUCA2B, H1-2, H2AC11, H2AC14, H3C10, H3C11, H3C2, HDAC5, HEBP2, HELB, HFE, HIF1A, HINFP, HIP1R, HLF, HMGA1, HMGB2, HMGN3, HMMR, HOXA5, HOXA6, HOXB7, HOXD1, HOXD3, HPS1, HPS5, HRH1, HS1BP3, HSD11B2, HSD17B4, HSD3B1, HSP90B1, HSPA4L, HTRA1, HTT, ICA1, ID3, ID4, IDH2, IDS, IFITM10, IFITM3, IFNE, IFT43, IFT81, IGFBP4, IGFBP5, IGSF8, IGSF9, IL15RA, IL2RG, IL6R, INPP5J, IQGAP3, IRAK1BP1, IRF1, IRF3, IRF5, ITGA2, ITGB1, ITGB6, ITLN1, IYD, JADE2, JAK2, JDP2, JUND, KAT8, KCND3, KCNE3, KCNH6, KDM4A, KDR, KHDRBS2, KIAA0513, KIAA0753, KIF13A, KIF14, KIF18A, KIF19, KIF20A, KIF20B, KIF23, KIF2C, KIF4A, KLF10, KLF13, KLF16, KLHDC10, KLHDC3, KLHL14, KLHL32, KNL1, KNSTRN, KNTC1, KRT18, LAMB1, LAP3, LCN10, LCN2, LDLRAD3, LHFPL3, LIN7A, LIN9, LIPE, LIPG, LMF1, LMNB1, LONP2, LPAR1, LPAR5, LRBA, LRCH4, LRIG3, LRR1, LRRC27, LRRC8B, LRRFIP1, LTA, LY75-CD302, LYN, LYPD6, MAF1, MAN2A2, MAP2K7, MAP3K5, MAP3K7CL, MAP4K2, MATCAP2, MAX, MBOAT1, MCM10, MCM6, MCTP1, MDN1, MEA1, MECOM, MELK, MELTF, MEPCE, METTL24, METTL25B, MFSD1, MGAM2, MGAT4B, MICAL2, MID1, MID2, MIDEAS, MIMS2, MIPEP, MIPOL1, MIX23, MKI67, MKNK2, MLEC, MLKL, MMP1, MNS1, MOB3A, MORC4, MPHOSPH9, MRAP2, MRPL49, MRPS15, MRPS9, MS4A4A, MST1, MST1R, MT1A, MT1B, MT1E, MT1F, MT1G, MT1H, MT1HL1, MT1M, MT1X, MT2A, MT4, MTCL1, MTFR2, MTHFD2, MTMR14, MTUS1, MUC1, MUC4, MVB12B, MXRA5, MYB, MYH1, MYO5C, MYO6, MYOF, MYOM3, NAAA, NAALADL1, NAB2, NAMPT, NAT8, NAV2, NCAPG, NCAPG2, NCOA7, NCOR1, NCS1, NDC1, NDC80, NDUFS2, NEU1, NEXN, NFE2L1, NFKBIZ, NFS1, NINJ1, NKAIN4, NKIRAS2, NME7, NOMO3, NOP53, NOS2, NPC1L1, NPNT, NQO1, NR2C1, NSMF, NUB1, NUDT14, NUDT16L1, NUDT4B, NUP37, NUP62CL, NUP85, NUTF2, OCIAD2, ODF2L, OGG1, OIP5, OLFM4, OR2T8, ORAI3, ORC6, OSBPL8, OSR2, OTUD1, OTUD6B, OVOL1, P4HB, PACRG, PADI2, PAG1, PAGR1, PALLD, PAM, PAQR5, PARP2, PARPBP, PATZ1, PBK, PCBD1, PCDH11Y, PCIF1, PCLAF, PCOLCE2, PCTP, PCYOX1L, PDE10A, PDE11A, PDE4D, PDIA4, PDLIM2, PDSS1, PDXP, PDZD11, PDZK1IP1, PDZRN3, PEX12, PEX19, PFKP, PFN2, PGAP2, PGAP3, PGBD4, PGM2L1, PGPEP1, PGRMC1, PHF1, PHF14, PHKA1, PHKB, PHLDB2, PHLDB3, PHTF1, PIGR, PIGS, PIGZ, PIK3C2A, PIK3R3, PIN1, PKD1L3, PKLR, PKP2, PLA2G10, PLA2G4A, PLCB1, PLCH1, PLD3, PLD4, PLEK2, PLEKHA2, PLEKHA5, PLK1, PLOD3, PLPP6, PLPPR4, PLS3, PMM2, PNKD, PNMA6A, PNP, PNPLA2, PODXL, POLD3, POLE4, POLQ, POMGNT1, POMT1, PPFIBP1, PPM1H, PPP1R9B, PPP3CC, PRC1, PRCC, PRDM1, PRDM10, PRDM4, PREP, PRKCA, PROS1, PRR15, PRRC2C, PRSS12, PRXL2B, PSAP, PSD4, PSKH1, PSMA7, PSMB8, PSMD14, PSME2, PTCD3, PTK2B, PTMS, PTPN14, PTTG1, PTTG1IP, PXMP2, PYGO2, PYY, R3HDM2, RAB11A, RAB26, RAB29, RAB37, RAB7A, RAB8A, RAC1, RACGAP1, RAD18, RAD23A, RAD54B, RAD54L, RALGAPA2, RAPGEF1, RAPGEF4, RAPGEF5, RARA, RASGRF1, RASSF9, RBM4B, RBMS2, RBP4, REG1A, REG1B, RELL1, RETREG2, RETREG3, RFC5, RFLNB, RFX7, RGS5, RHOBTB2, RHOC, RINL, RND1, RNF148, RNF152, RNF167, RNF182, RNF185, RNF186, RNF187, RNF220, RNPEPL1, ROBO2, ROGDI, ROR1, RPL26L1, RPN1, RPRD1B, RPS25, RRBP1, RREB1, RTP4, RUNX1, RXRA, S100A11, SAA2, SACK1A, SACK1D, SAMD10, SAMD12, SAMD9L, SAP30, SAP30L, SARAF, SASS6, SCGN, SEC14L1, SEMA3C, SEMA3F, SEMA3G, SENP2, SERINC3, SETD7, SGF29, SGO2, SGPP1, SHBG, SHC2, SHCBP1, SIGMAR1, SIL1, SIPA1L1, SIRPA, SIRT2, SIRT5, SIT1, SKA2, SKA3, SLC10A2, SLC11A2, SLC13A1, SLC16A9, SLC18B1, SLC23A3, SLC25A1, SLC25A23, SLC25A37, SLC25A42, SLC25A45, SLC25A6, SLC28A2, SLC28A3, SLC2A4RG, SLC38A4, SLC39A1, SLC39A5, SLC41A3, SLC48A1, SLC52A3, SLC61A1, SLC6A14, SLC6A16, SLC6A20, SLC6A8, SLC8B1, SMAD7, SMARCA1, SMARCD1, SMCR8, SMIM11, SND1, SNTB2, SNURF, SNX12, SOD2, SORBS3, SORD, SOSTDC1, SOX5, SPART, SPATS2, SPIB, SPINK1, SPMIP5, SPPL3, SPRED2, SPRY4, SPTAN1, SREBF2, SREK1, SRPK1, SRPX2, SSTR1, STARD13, STARD4, STAT1, STAT6, STEAP4, STIL, STK26, STRIP2, STRN3, STXBP1, SULF2, SUN2, SURF1, SUSD2, SVIP, SYBU, SYNE3, TADA2B, TALDO1, TANC1, TAOK2, TAP1, TAP2, TAT, TBC1D17, TBC1D20, TBC1D30, TBC1D31, TBC1D8, TBC1D8B, TC2N, TCAIM, TCEAL9, TCF25, TCF3, TCIRG1, TCN2, TCTA, TEF, TEFM, TERF2, TESK1, TEX261, TEX264, TFEB, TGFA, THAP7, THOC6, THRA, TICRR, TIMM10B, TIMP4, TLCD4-RWDD3, TLN2, TM4SF18, TMC7, TMEM115, TMEM125, TMEM127, TMEM141, TMEM150A, TMEM165, TMEM170A, TMEM185A, TMEM192, TMEM222, TMEM255A, TMEM259, TMEM50B, TMEM92, TMEM94, TMIGD1, TMIGD3, TMPRSS3, TMTC1, TMTC2, TNFAIP8L2-SCNM1, TNFRSF10D, TNFRSF11A, TNFSF15, TNNC2, TNRC6C, TOP2A, TPD52L1, TPK1, TPP1, TPPP3, TPX2, TRAFD1, TRAIP, TRAM2, TRAPPC6A, TRIM10, TRIM25, TRIM8, TRMT11, TRPC6, TRRAP, TSLIG3B, TSLIG3C, TSNARE1, TSR2, TTF2, TTK, TTLL4, TTLL5, TUBGCP2, TULP4, TUSC2, TUT7, TYRO3, UBA6, UBE2D1, UBE2D4, UBE2Q1, UBE2T, UBIAD1, UCK1, UGGT1, ULK3, UNC5B, USP35, USP46, USP48, UXT, VAMP2, VCL, VCP, VEGFB, VIPR1, VKORC1, VMA12, VMA22, VN1R1, VPS53, VPS72, VSIR, VSTM2A, VWF, WBP2, WDFY1, WDR44, WDR81, WDTC1, WIPF2, WNT5A, WSCD1, WWC3, XAGE1B, XDH, YDJC, ZBTB22, ZBTB4, ZC3HAV1L, ZDHHC14, ZDHHC18, ZFPL1, ZG16B, ZNF101, ZNF138, ZNF195, ZNF358, ZNF362, ZNF385B, ZNF395, ZNF407, ZNF511-PRAP1, ZNF528, ZNF574, ZNF585B, ZNF587B, ZNF592, ZNF618, ZNF641, ZNF669, ZNF688, ZNF689, ZNF761, ZNF774, ZNF821, ZNF841, ZNF880, ZNFX1, ZNHIT1, ZNRF1, ZP2

Column: 13073_2022_1048_MOESM14_ESM.xlsx-Nonlesional_DEG-Symbol
Genes (1131): ABCA2, ABCG1, ABHD12, ABHD14B, ABHD15, ABHD2, ABHD3, ABL2, ACACA, ACACB, ACKR4, ACP6, ACSL4, ACTN1, ACTR6, ACVR1, ADAM9, ADAMTS2, ADAMTS9, ADCYAP1R1, ADGRF1, ADGRF5, ADGRG6, ADIPOR1, ADRA1B, ADTRP, AGFG2, AGT, AGXT2, AHI1, AHR, AIP, ALDH1L2, ALDOC, ALKBH5, ALPK1, AMN, AMPD3, ANAPC16, ANKFY1, ANKH, ANKRD27, ANKRD29, ANKRD40, ANLN, ANXA3, ANXA5, AOC1, AP1M1, APBA3, APBB1, APOA5, APOL2, APOL3, APOL6, APOM, APP, APPL1, ARAF, ARF6, ARFGEF3, ARFIP1, ARHGAP11A, ARHGAP11B, ARHGAP26, ARHGAP44, ARHGDIG, ARHGEF38, ARHGEF39, ARMC7, ARMC9, ARMCX3, ARPC1A, ARPP19, ARRB2, ASCC3, ASPDH, ASPH, ASPM, ATAD5, ATG4D, ATP10B, ATP11A, ATP13A1, ATP5F1A, ATP5MC1, ATP6V0D2, ATP6V1F, ATP7A, ATP7B, ATP8B1, AURKA, B4GALT3, B4GALT5, BACE2, BAG6, BAIAP2L1, BAZ2B, BBS5, BCL11B, BCL2L1, BICRAL, BIRC6, BIVM-ERCC5, BLCAP, BLOC1S2, BMAL2, BMF, BMP8A, BMP8B, BORA, BORCS6, BRCA1, BRD9, BRPF3, BTBD6, BTF3, BTN3A1, BTN3A3, BUB1, BUB1B, C10orf62, C11orf68, C16orf54, C19orf25, C1GALT1, C1orf105, C1orf210, C2, C20orf96, C2CD2L, C2orf68, C3orf70, C4BPB, C5, C6orf47, C9orf78, CA9, CABIN1, CACHD1, CADPS2, CAMK2D, CAMK2N1, CAPNS1, CARD16, CARD6, CASK, CASP1, CASP10, CASP3, CATSPERB, CBX3, CBX7, CCAR1, CCDC125, CCDC14, CCDC150, CCDC182, CCDC34, CCDC47, CCDC90B, CCDC97, CCL11, CCL28, CCNA2, CCNB1, CCNB2, CCND1, CCND2, CCNE1, CCNF, CCNI2, CCNJ, CD164, CD207, CD209, CD274, CD55, CD7, CD8B, CDC14A, CDC20, CDC25A, CDC25B, CDC25C, CDC42EP4, CDCA2, CDHR1, CDIPT, CDK20, CDKL5, CDKN2A, CDKN3, CDPF1, CEMIP2, CENPE, CENPF, CENPI, CENPO, CENPU, CEP128, CEP152, CEP295, CEP55, CEP70, CEP72, CERS2, CERS5, CES5A, CFAP221, CFB, CFI, CFTR, CHCHD3, CHDH, CHIC1, CHMP1A, CHMP7, CHRAC1, CHRM3, CHRNA5, CHST4, CILP, CIP2A, CIPC, CIT, CKAP2, CKAP2L, CKAP4, CKAP5, CKMT2, CLCN5, CLCN7, CLDN18, CLDN3, CLDN8, CLINT1, CLP1, CLPTM1, CLSPN, CLUH, CMPK1, CMTR2, CNKSR3, CNTFR, CNTN4, CNTNAP3B, COA3, COL15A1, COL6A3, COPB2, COQ2, CPNE2, CPQ, CPTP, CPXM2, CRABP1, CREG1, CRELD2, CRHBP, CRIP1, CRY1, CSNK2B, CSRP1, CST3, CTDSP1, CTDSP2, CTNNA1, CTNNAL1, CTNNBIP1, CTSD, CTSS, CTTN, CUBN, CXCL1, CXCL6, CYB561A3, CYB561D1, CYFIP2, CYP2B6, CYP4F3, DACT2, DAZAP2, DCAF7, DCPS, DDX10, DEFB128, DELE1, DENND2B, DEPDC1, DEPDC1B, DGCR2, DGKD, DGKZ, DHX8, DIAPH3, DLGAP5, DMAC2, DMBT1, DNAJB13, DNAJC12, DNM1, DNM1L, DOK3, DOLPP1, DONSON, DPCD, DPF2, DPP7, DPT, DROSHA, DSN1, DTYMK, DUOX2, DUOXA2, DVL2, DYNC1H1, DYNC1I2, DYNLRB1, DYRK2, E2F3, ECT2, EDA2R, EDN2, EEIG2, EHF, EIF1AD, EIF4EBP1, EIF4ENIF1, EIF4G3, EIPR1, ELAPOR1, ELF4, ELK4, ELL2, ELOF1, ELOVL5, EMC10, EMCN, EML2, EMP2, ENAH, ENC1, ENKUR, EPPK1, ERO1B, ESS2, ETS2, ETV7, EVI5, EXO1, EXOSC10, EZH2, EZR, F2, FAAH, FADS6, FAM135A, FAM163A, FAM168B, FAM169A, FAM219A, FAM227B, FAM234B, FAM47E-STBD1, FAM53B, FAP, FAR1, FAS, FBXO16, FBXW10B, FBXW4, FCRLA, FEN1, FILIP1L, FKBP11, FKBP14, FLRT3, FLT1, FMNL2, FMO1, FMO3, FOCAD, FOXD1, FOXM1, FOXO4, FOXRED1, FRMD1, FSAF1, FTL, FUT3, FZD1, FZD3, FZD7, GABARAP, GAK, GALK2, GALNT14, GALNT3, GALNT8, GATA4, GBP2, GBP4, GBP7, GDPD2, GFUS, GGT7, GH1, GHDC, GINS1, GIP, GIT1, GLYR1, GMDS, GMIP, GNAI2, GNAS, GOLGA7, GOLGB1, GOLM1, GPAA1, GPANK1, GPC4, GPCPD1, GPI, GPNMB, GPR137B, GPR15, GPR15LG, GPR63, GPX4, GRB2, GRIK2, GRN, GRPEL2, GSTA4, GSTCD, GSTP1, GTF3C2, GUCA2A, GUCA2B, H1-2, H2AC11, H2AC14, H2BC8, H3C10, H3C11, H3C2, HDAC5, HEBP2, HELB, HFE, HIF1A, HINFP, HIP1R, HLF, HMGA1, HMGB2, HMGN3, HMMR, HOXA5, HOXA6, HOXB7, HOXD1, HOXD3, HPS1, HPS5, HRH1, HS1BP3, HSD11B2, HSD17B4, HSD3B1, HSP90B1, HSPA4L, HTRA1, HTT, ICA1, ID3, ID4, IDH2, IDS, IFITM10, IFITM3, IFNE, IFT43, IFT81, IGFBP4, IGFBP5, IGSF8, IGSF9, IL15RA, IL2RG, IL6R, INPP5J, IQGAP3, IRAK1BP1, IRF1, IRF3, IRF5, ITGA2, ITGB1, ITGB6, ITLN1, IYD, JADE2, JAK2, JDP2, JUND, KAT8, KCND3, KCNE3, KCNH6, KDM4A, KDR, KHDRBS2, KIAA0513, KIAA0753, KIF13A, KIF14, KIF18A, KIF19, KIF20A, KIF20B, KIF23, KIF2C, KIF4A, KLF10, KLF13, KLF16, KLHDC10, KLHDC3, KLHL14, KLHL32, KNL1, KNSTRN, KNTC1, KRT18, LAMB1, LAP3, LCN10, LCN2, LDLRAD3, LHFPL3, LIN7A, LIN9, LIPE, LIPG, LMF1, LMNB1, LONP2, LPAR1, LPAR5, LRBA, LRCH4, LRIG3, LRR1, LRRC27, LRRC8B, LRRFIP1, LTA, LY75-CD302, LYN, LYPD6, MAF1, MAN2A2, MAP2K7, MAP3K5, MAP3K7CL, MAP4K2, MATCAP2, MAX, MBOAT1, MCM10, MCM6, MCTP1, MDN1, MEA1, MECOM, MELK, MELTF, MEPCE, METTL24, METTL25B, MFSD1, MGAM2, MGAT4B, MICAL2, MID1, MID2, MIDEAS, MIMS2, MIPEP, MIPOL1, MIX23, MKI67, MKNK2, MLEC, MLKL, MMP1, MNS1, MOB3A, MORC4, MPHOSPH9, MRAP2, MRPL49, MRPS15, MRPS9, MS4A4A, MST1, MST1R, MT1A, MT1B, MT1E, MT1F, MT1G, MT1H, MT1HL1, MT1M, MT1X, MT2A, MT4, MTCL1, MTFR2, MTHFD2, MTMR14, MTUS1, MUC1, MUC4, MVB12B, MXRA5, MYB, MYH1, MYO5C, MYO6, MYOF, MYOM3, NAAA, NAALADL1, NAB2, NAMPT, NAT8, NAV2, NCAPG, NCAPG2, NCOA7, NCOR1, NCS1, NDC1, NDC80, NDUFS2, NEU1, NEXN, NFE2L1, NFKBIZ, NFS1, NINJ1, NKAIN4, NKIRAS2, NME7, NOP53, NOS2, NPC1L1, NPNT, NQO1, NR2C1, NSMF, NUB1, NUDT14, NUDT16L1, NUDT4B, NUP37, NUP62CL, NUP85, NUTF2, OCIAD2, ODF2L, OGG1, OIP5, OLFM4, OR2T8, ORAI3, ORC6, OSBPL8, OSR2, OTUD1, OTUD6B, OVOL1, P4HB, PACRG, PADI2, PAG1, PAGR1, PALLD, PAM, PAQR5, PARP2, PARPBP, PATZ1, PBK, PCBD1, PCDH11Y, PCIF1, PCLAF, PCOLCE2, PCTP, PCYOX1L, PDE10A, PDE11A, PDE4D, PDIA4, PDLIM2, PDSS1, PDXP, PDZD11, PDZK1IP1, PDZRN3, PEX12, PEX19, PFKP, PFN2, PGAP2, PGAP3, PGBD4, PGM2L1, PGPEP1, PGRMC1, PHF1, PHF14, PHKA1, PHKB, PHLDB2, PHLDB3, PHTF1, PIGR, PIGS, PIGZ, PIK3C2A, PIK3R3, PIN1, PKD1L3, PKLR, PKP2, PLA2G10, PLA2G4A, PLCB1, PLCH1, PLD3, PLD4, PLEK2, PLEKHA2, PLEKHA5, PLK1, PLOD3, PLPP6, PLPPR4, PLS3, PMM2, PNKD, PNMA6A, PNP, PNPLA2, PODXL, POLD3, POLE4, POLQ, POMGNT1, POMT1, PPFIBP1, PPM1H, PPP1R9B, PPP3CC, PRC1, PRCC, PRDM1, PRDM10, PRDM4, PREP, PRKCA, PROS1, PRR15, PRRC2C, PRSS12, PRXL2B, PSAP, PSD4, PSKH1, PSMA7, PSMB8, PSMD14, PSME2, PTCD3, PTK2B, PTMS, PTPN14, PTTG1, PTTG1IP, PXMP2, PYGO2, PYY, R3HDM2, RAB11A, RAB26, RAB29, RAB37, RAB7A, RAB8A, RAC1, RACGAP1, RAD18, RAD23A, RAD54B, RAD54L, RALGAPA2, RAPGEF1, RAPGEF4, RAPGEF5, RARA, RASGRF1, RASSF9, RBM4B, RBMS2, RBP4, REG1A, REG1B, RELL1, RETREG2, RETREG3, RFC5, RFLNB, RFX7, RGS5, RHOBTB2, RHOC, RINL, RND1, RNF148, RNF152, RNF167, RNF182, RNF185, RNF186, RNF187, RNF220, RNPEPL1, ROBO2, ROGDI, ROR1, RPL26L1, RPN1, RPRD1B, RPS25, RRBP1, RREB1, RTP4, RUNX1, RXRA, S100A11, SAA2, SACK1A, SACK1D, SAMD10, SAMD12, SAMD9L, SAP30, SAP30L, SARAF, SASS6, SCGN, SEC14L1, SEM1, SEMA3C, SEMA3F, SEMA3G, SENP2, SERINC3, SETD7, SGF29, SGO2, SGPP1, SHBG, SHC2, SHCBP1, SIGMAR1, SIL1, SIPA1L1, SIRPA, SIRT2, SIRT5, SIT1, SKA2, SKA3, SLC10A2, SLC11A2, SLC13A1, SLC16A9, SLC18B1, SLC23A3, SLC25A1, SLC25A23, SLC25A37, SLC25A42, SLC25A45, SLC25A6, SLC28A2, SLC28A3, SLC2A4RG, SLC38A4, SLC39A1, SLC39A5, SLC41A3, SLC48A1, SLC52A3, SLC61A1, SLC6A14, SLC6A16, SLC6A20, SLC6A8, SLC8B1, SMAD7, SMARCA1, SMARCD1, SMCR8, SMIM11, SND1, SNTB2, SNURF, SNX12, SOD2, SORBS3, SORD, SOSTDC1, SOX5, SPART, SPATS2, SPIB, SPINK1, SPMIP5, SPPL3, SPRED2, SPRY4, SPTAN1, SREBF2, SREK1, SRPK1, SRPX2, SSTR1, STARD13, STARD4, STAT1, STAT6, STEAP4, STIL, STK26, STRIP2, STRN3, STXBP1, SULF2, SUN2, SURF1, SUSD2, SVIP, SYBU, SYNE3, TADA2B, TALDO1, TANC1, TAOK2, TAP1, TAP2, TAT, TBC1D17, TBC1D20, TBC1D30, TBC1D31, TBC1D8, TBC1D8B, TC2N, TCAIM, TCEAL9, TCF25, TCF3, TCIRG1, TCN2, TCTA, TEF, TEFM, TERF2, TESK1, TEX261, TEX264, TFEB, TGFA, THAP7, THOC6, THRA, TICRR, TIMM10B, TIMP4, TLCD4-RWDD3, TLN2, TM4SF18, TMC7, TMEM115, TMEM125, TMEM127, TMEM141, TMEM150A, TMEM165, TMEM170A, TMEM185A, TMEM192, TMEM222, TMEM255A, TMEM259, TMEM50B, TMEM92, TMEM94, TMIGD1, TMIGD3, TMPRSS3, TMTC1, TMTC2, TNFAIP8L2-SCNM1, TNFRSF10D, TNFRSF11A, TNFSF15, TNNC2, TNRC6C, TOP2A, TPD52L1, TPK1, TPP1, TPPP3, TPX2, TRAFD1, TRAIP, TRAM2, TRAPPC6A, TRIM10, TRIM25, TRIM8, TRMT11, TRPC6, TRRAP, TSLIG3B, TSLIG3C, TSNARE1, TSR2, TTF2, TTK, TTLL4, TTLL5, TUBGCP2, TULP4, TUSC2, TUT7, TYRO3, UBA6, UBE2D1, UBE2D4, UBE2Q1, UBE2T, UBIAD1, UCK1, UGGT1, ULK3, UNC5B, USP35, USP46, USP48, UXT, VAMP2, VCL, VCP, VEGFB, VIPR1, VKORC1, VMA12, VMA22, VN1R1, VPS53, VPS72, VSIR, VSTM2A, VWF, WBP2, WDFY1, WDR44, WDR81, WDTC1, WIPF2, WNT5A, WSCD1, WWC3, XDH, YDJC, ZBTB22, ZBTB4, ZC3HAV1L, ZDHHC14, ZDHHC18, ZFPL1, ZG16B, ZNF101, ZNF138, ZNF195, ZNF358, ZNF362, ZNF385B, ZNF395, ZNF407, ZNF511-PRAP1, ZNF528, ZNF574, ZNF585B, ZNF587B, ZNF592, ZNF618, ZNF641, ZNF669, ZNF688, ZNF689, ZNF761, ZNF774, ZNF821, ZNF841, ZNF880, ZNFX1, ZNHIT1, ZNRF1, ZP2
